Gene lists read by software from the paper's tables and supplementary files (Rummagene). Names were converted to human gene symbols, whatever the organism studied; row order is not kept.

Genes (102): MEGF6, NSL1, MYH14, POU2F2, EIF4EBP2, SIAH3, OR4E2, ADH1B, BCL2, UVSSA, TMEM154, ODAPH, NHSL3, MOCS1, FNDC3B, CFAP298, MED14, CLSTN2, KIRREL1, DMBX1, KCNJ6, NOX5, ERICH1, NOS1AP, GLDN, PPP1R12B, RPAP2, RALGPS2, TYRO3, SLC45A4, VWC2L, PLEKHA1, TMEM63C, TJAP1, GPC1, PFDN6, TAOK1, GABRA4, DYNLL2, TMPRSS4, CSNK2A1, ZBTB40, TSHZ2, OASL, PEG10, FMO2, MISP, TEK, AFF3, NDUFA9, SMYD1, ADSL, PSMC2, BRAF, PISD, GOSR2, RCSD1, NCAPH, TRAPPC9, SLC23A2, ADH5, KLHL8, NCBP3, MANEAL, AKR1C2, WDR33, ZNF398, MTX3, NCS1, PTGS1, SYNGAP1, FBXO44, UACA, HMGB1, BCORL1, AGO4, NAA30, ACVR2B, SMPD3, XIRP1, AKIP1, NADK2, PLAC8, VDR, ZNF366, PAX8, DRC4, RRP15, NIPAL4, COL5A3, SSR1, DLGAP4, POLD3, SNX33, GNA13, ARSA, FREM1, PTCD3, OTUD3, FZD4, RGP1, ANKRD23
Column: 6688629.f1.doc-1-Gene_name
Caption: Table S1: primers used for RT-qPCR assay. Table S2: mRNA names corresponding to transcript IDs. Table S3: enrichment analysis of target genes of each validated circRNA in the circRNA-miRNA-mRNA network based on the Metascape database. Table S4: enrichment analysis of the merged target genes of three validated circRNAs in the circRNA-miRNA-mRNA network based on the Metascape database  Click here for additional data file

Paper: PMC8112944
